Paper: PMC10354438
Source: Rummagene, which extracts columns of genes from supplementary tables. Genes are given as human symbols even where the study used another organism, and not in the table's order.

Column: DataSheet_1.pdf-12-Unnamed_6
Caption: GSE31210, GSE72094, GSE30219, and GSE11969 contain 117, 226, 442, 85, and 158 cases, respectively. **Table S1**  Click here for additional data file
Genes (6): ACTN1, AQP4, GPC6, HS3ST3A1, ITGA5, SELENBP1

Column: DataSheet_1.pdf-13-CYP4B1
Caption: GSE31210, GSE72094, GSE30219, and GSE11969 contain 117, 226, 442, 85, and 158 cases, respectively. **Table S1**  Click here for additional data file
Genes (6): ACTN1, GGTLC1, ITGA5, LOXL2, MMP14, POGLUT2
